Paper: PMC9797851
Gene lists read by software from the paper's tables and supplementary files (Rummagene). Names were converted to human gene symbols, whatever the organism studied; row order is not kept.

Column: fcimb-12-1042679.nxml--Unnamed_0
Caption: of the sensitised rats and compared with the unsensitised controls ( Figure 3 ; **Table 3**)  Log2 transformed expression levels of the selected target genes for the sensitised rats and non-sensitised controlsICAMIL18IL6IL1BTNFCCL3
Genes (5): CCL3, IL18, IL1B, IL6, TNF
